Paper: PMC12324638
Source: Rummagene, which extracts columns of genes from supplementary tables. Genes are given as human symbols even where the study used another organism, and not in the table's order.

Column: nihpp-2025.08.01.25331910v1.nxml-Table_1-Nearest_gene_s
Genes (8): PREX2, AKAP6, KIF18B, CRYL1, SMNDC1, CHRNA7, ECRG4, RPH3AL

Column: media-1.pdf-4-Unnamed_0
Genes (13): SV2C, PIGL, FASN, MYLK2, PPP6R2, USP8, GBF1, ADD1, GALNT17, SYBU, RBX1, MCCC1, MTF2

Column: media-1.pdf-5-SH3GL2
Genes (35): INPP5F, MAPT, RIT2, CD19, KCNIP3, WNT3, HIP1R, RIMS1, RAB29, MED12L, MAP4K4, SPTSSB, MIPOL1, PAM, SIPA1L2, RETREG3, GPNMB, SH3GL2, GCH1, DYRK1A, CYRIB, ELOVL7, AHR, BIN3, CTSB, CAMK2D, FBRSL1, DLG2, ASXL3, VAMP4, PMVK, UBTF, IP6K2, STK39, SETD1A

Column: media-1.pdf-6-CASC16
Genes (30): KRTCAP2, UBAP2, FCGR2A, RBMS3, BST1, ITPKB, SYT17, SCARB2, TMEM175, BAG3, GBA1, LCORL, TMEM163, NOD2, TBC1D5, BRIP1, FAM47E, RNF141, CLCN3, LRRK2, KCNS3, MAPT, SPPL2B, DNAH17, MBNL2, SLC38A1, KPNA1, RPS6KL1, CRLS1, IGSF9B

Column: media-1.pdf-7-Unnamed_3
Genes (38): TLR9, ALAS1, PINK1, ITPKB, NISCH, SMAD4, STXBP6, PHF7, SCN3A, FBXO7, ATP13A2, CAMK2D, CCN6, BAP1, CAB39L, IL1R2, RAB29, LRRK2, EIF4G1, GAK, ITIH3, GPR65, ITGA8, FAM171A2, DNAH1, PARK7, SNCA, VPS35, TRIM40, PLA2G6, STAB1, ITIH4, UCHL1, GBA1, ANK2, SATB1, NCKIPSD, PRKN

Column: media-1.pdf-8-ELOVL7
Genes (37): GALC, FAM171A1, SH3GL2, CTSB, DLG2, BAG3, FAM47E, ATP6V0A1, DDRGK1, TMEM229B, LSM7, ZNF646, MCCC1, KAT8, TUBG2, BIN3, SYT4, LRRK2, SPPL2C, PDLIM2, CHMP2B, GPNMB, GCH1, VPS13C, PSMC3IP, KANSL1, ZNF184, C8orf58, TOX3, COQ7, OGFOD2, STH, ARHGAP27, CRHR1, SORBS3, MICU3, ZBED11

Column: media-1.pdf-9-CD38
Genes (32): VAMP4, KRTCAP2, PMVK, NUCKS1, SEMA4A, DGKQ, HLA-DQA1, NUP42, FCGR2A, MED12L, IP6K2, SATB1, SPTSSB, RAB29, ASH1L, ITPKB, CCNT2, KLHL7, KCNIP3, HRNR, TMEM175, TMEM163, PANK2, STK39, POLG, KCNS3, DCTN1, CHCHD2, SLC41A1, SIPA1L2, KPNA1, MAP4K4

Column: media-1.pdf-10-MCCC1
Genes (36): BST1, FAM47E-STBD1, SLC44A4, FGF20, CTSB, GPNMB, BAG3, C5orf24, SCARB2, CLCN3, INPP5F, FYN, CYRIB, PAM, BIN3, HLA-DRB5, RPS12, TRIM40, ZNF608, RNF141, IGSF9B, CAMK2D, FAM47E, RIMS1, FGD4, ELOVL7, LCORL, UBAP2, ITGA8, GBF1, GAK, TMEM175, PKP2, DLG2, SNCA, SH3GL2

Column: media-1.pdf-11-ALG10
Genes (36): GXYLT1, KANSL1, UBTF, NSF, SPPL2B, CHRNB1, WNT3, RETREG3, HIP1R, DDRGK1, MAP3K14, SCAF11, MIPOL1, BRIP1, NOD2, CNOT1, PDZRN4, CD19, GALC, ASXL3, RPS6KL1, GCH1, CAB39L, FAM171A2, CHD9, LRRK2, RIT2, FBRSL1, CRHR1, VPS13C, MEX3C, CNTN1, SETD1A, SYT17, DNAH17, MBNL2

Column: media-1.pdf-12-Unnamed_3
Genes (25): THRB, DYRK1A, PSMF1, LPAR3, PDXK, ADGRL2, KIT, CRLS1, GSK3B, NHLH1, COL5A2, HCN3, KCNA10, FH, ELOVL6, ECRG4, KMO, DNAJC27, RAB32, FA2H, SPG11, CIROZ, TNFAIP6, RBM47, SRGAP2

Column: media-1.pdf-14-RP11-127H5_1
Genes (21): ABCC4, CTBP2, ENTREP2, CRYL1, CD69, CFAP251, SMNDC1, MSANTD2, BNC2, GPC5, AKAP6, COL4A1, CNTLN, KLF12, VTI1A, PTPRD, SYT9, NHLRC2, AMPD3, KCNQ3, LRRC55
